Paper: PMC11300834
Source: Rummagene, which extracts columns of genes from supplementary tables. Genes are given as human symbols even where the study used another organism, and not in the table's order.

Column: 41598_2024_68026_MOESM1_ESM.docx-0-Tumor_prediction_GS_0_vs_GS_6-9_3
Genes (144): ARPC5, ADAM9, SELL, BASP1, SMR3B, PTGDS, CDH11, IGFALS, HYOU1, CFB, SCGB1A1, FLG2, ELANE, MPO, DCD, GASK1B, MYH2, S100A8, KLK3, CD99, SERPINF1, CAMP, CHGA, CD300LG, PSMA4, DSP, CDH1, CAT, AMBP, IQGAP1, FCER1A, CD55, CALML5, MSMB, KRT14, KRT27, ACE2, RNASE1, PSMA1, SCUBE2, APOA1, PRH1, CD44, HBA1, CANX, HPX, PGRMC1, APEH, RAD23B, EMCN, KRT13, SLC12A3, SPARCL1, HBB, CD46, CTSS, MASP1, USP17L3, MSLN, KRT10, CEL, CYCS, AOC1, NAP1L4, KRT17, MARCKS, CD300LF, SCUBE1, CD7, RNASE2, SCIN, GDI2, KRT5, PRG4, COL11A1, ATP5F1A, LCN2, MUC5B, HRNR, LDLR, PRAP1, FCER2, LTF, TMSB4X, PNP, ESAM, PRSS3, B2M, RNF150, PDLIM1, EEF2, KRT2, S100A7, TGFBR2, ANXA3, TKT, KPLCE, SCUBE3, GPR180, LYVE1, ADAM8, TMED7, LRRC15, APOA4, CST6, DSG1, AZGP1, DSC1, ALPL, KPRP, GPR37L1, PRSS1, MAG, DDAH2, GGT6, JUP, UBB, P4HB, PTGFRN, CALR, VIPR1, FCGBP, S100A9, CASP14, SERPINA6, MXRA8, ARHGDIB, DKK3, KRT9, SERPINA7, TNFRSF1B, TALDO1, KRT1, S100A14, FCN2, TXNDC5, LCP1, A2M, COCH, JAM3, VAT1, REG1A, SERPINB1, C4BPA
